Paper: PMC7994902
Source: Rummagene, which extracts columns of genes from supplementary tables. Genes are given as human symbols even where the study used another organism, and not in the table's order.

Column: Table_4.xlsx-Table_S4_DEGs_between_high-risk-gene
Caption: and 499 and 185 DEGs between the high- and low-risk groups were obtained ( **Tables S4**)  DEGs between high-risk and low-risk cohorts in TCGA-LIHC dataset  Click here for additional data file
Genes (495): SVOPL GRM4 C5orf58 XKR4 GABRA3 AURKB DDN NUF2 ANKRD34B RBP2 ZNF711 TTK NCCRP1 FER1L5 ERCC6L SPAG17 PLBD1 PAGE4 CDCA8 CPA6 S100A9 KCNK2 NEIL3 PLK4 FER1L6 TRIP13 HTR2B KHDC1 MELK TFF1 REEP2 SOX2 ZNF730 LUZP2 SEZ6L ASB11 DTL PRAME L1TD1 IL20RA UHRF1 NKX3-2 CD207 UGT1A10 TNFAIP6 PRSS2 SYNGR4 RBPJL RNASE2 CTNND2 GTSE1 CTSV ELOVL4 E2F8 HASPIN SLC30A8 ANKRD7 LPO ASF1B SSX1 ST18 CENPA ELOVL3 ALX4 RNF17 FBXO43 TMSB15A UGT1A7 MKI67 IL11 PKIA FDCSP KIF15 ANKRD18B SIX2 PLEKHG4 REG4 PRC1 HAVCR1 TROAP MCOLN3 ZFP57 EXO1 PSAPL1 TDRD5 TFF2 CCNE1 TRIM72 CDT1 PAGE2 SLC26A9 CCNA2 COL11A1 CADPS SLC22A8 CXCL17 AFF2 GCSAML FMO1 COL2A1 PTPRQ TNNT1 TUBA3C CSMD3 GJB7 KIF23 SPC25 USH1G PROKR1 SLC7A10 DDX4 NLRP2 HELLS PIMREG UNC13C IBSP CENPM TRIM71 SPOCD1 GINS1 DRP2 ORC1 RIBC2 XRCC2 SH2D7 ACER1 WDR87 GTSF1 PCLAF KIF11 FANCB BLM C12orf56 SGO1 SPTSSB SCG3 LCT DMBT1 UGT8 FOXH1 CYP3A4 CDK1 TMEM252 A4GNT GPR84 TBX18 PRR11 PLEKHB1 RRM2 CDC45 CYP1A2 DPF1 CDCA2 CENPK INS-IGF2 SPHK1 ANLN LYPD6B KRT6C UBE2C GRIA2 HOXC13 TMEM179 ART5 CTAG2 BUB1 BUB1B ALDH3B2 CHAF1B MCM2 CAPN6 ZNF534 BSND PMEL PIF1 FREM1 GGT6 TERB2 COL28A1 FOXN1 ANKRD30A DUSP9 SMC1B RGS13 FANCD2 E2F7 UPK3A SLCO4C1 RUMY1 PNCK GINS4 MMP12 MYBPC2 MAGEB2 IL31RA LHFPL3 SPINK4 SAA2 CXCL5 TLR10 RAD54L WDR62 ZNF492 SALL2 KIF14 BIRC5 ZNF556 TCF19 TTYH1 ACTN3 KLHDC8A PGLYRP4 NCAPG RCOR2 KIF20A VCX ALOX12B NEK2 ANXA8L1 VWA5B2 TMEM130 KIFC1 ANXA8 STARD6 RUMY3 KCNK9 CDH12 ZIC5 SPAG6 SPIB VCX3A NDC80 DEPDC1 ARHGAP11A NR0B1 CHP2 NPTX2 OR13A1 DMC1 HBE1 SLC1A7 PIANP PAGE1 GFY MEP1A PTHLH PBK TKTL1 SAPCD2 DLGAP5 LMX1A SLC22A12 TULP1 DEPDC1B CASKIN1 WDR76 C1QL4 RAD51 CEP55 RPL10L CHGA RUMY2 FRAS1 FOXN4 SUN3 UCHL1 CDC25A PPP1R1B COL11A2 BRDT MCM10 WSCD2 CDC25C BIRC7 TUBAL3 CAMKV MPP2 NT5DC4 MCEMP1 NAALADL1 SOHLH1 TRPM5 ZNF90 INSRR NAA11 H1-5 LYPD2 ADAMTS20 STRC BARX1 GJA3 CDCA7 CHRNA1 CSAG1 FMN2 PEBP4 RSPO2 PRSS21 FAM178B CRYBA2 DKK1 TMEM35A MAP7D2 CRYGS FABP6 CDC20 CELF3 SORCS1 OR51B5 HMGA2 ACRV1 TOP2A ST6GALNAC5 LAMP5 RTL1 ENPP6 DLL3 SALL4 RBM11 CAGE1 IGSF1 TCF24 E2F2 HCN4 BRINP3 DLX5 KIRREL2 TEKT2 PARPBP PNMA5 KCNC1 ARMC3 MYBL2 SLC10A4 PEG10 KLK1 SBSN ASPM PITX2 FOXM1 NUSAP1 SMIM43 CENPE MAEL ISM2 MYLK2 STEAP1B FCRLA CALCR HS3ST6 TPX2 BECN2 ZPLD1 FAM9C PTTG1 ZWINT DQX1 CENPI PPP2R2B OIP5 SLC24A2 EYA1 ZIM2 CDCA5 CDC6 DSC3 CD177 DLX6 PLEKHG4B PCDH10 G6PD ENTHD1 MAGEA12 ATP6V0D2 CLDN6 SEZ6 E2F1 CLIC3 SEMA3E OLFM4 POLQ GNGT1 GRIA4 EME1 IL4I1 CCNA1 SLC6A14 HJURP LMNB1 KIF2C SHCBP1 LYPD6 KCNG3 PNMA3 P2RY4 RIPPLY3 STXBP5L LCN15 RHEX RXFP4 SLC5A5 COL24A1 TMEM63C KIF18B GDF10 AQP10 CKMT1B MAGEA8 APCDD1L KIF4A RTKN2 EFHC2 CFAP107 MIXL1 FAXC CLDN18 CNGB3 HTR3A CLSPN CIP2A NPHS1 LEFTY1 LRRIQ1 CENPF REC114 B3GALT2 SP8 MATN4 FOXJ1 FANCI GJB6 DLX2 CRYBB1 ORC6 KIF18A SLC36A2 CCDC185 ZNF98 CLEC2L RUMY4 IGSF11 HAPLN1 TRPC3 CBLN4 MTFR2 TRPA1 LAMB4 CCDC74B CDCA3 CPA2 SKA3 HAMP AFP SLITRK2 CNGB1 NKAIN4 CMKLR2 CCNB2 SKA1 PLAC1 KRT17 CYP26B1 GABRR1 PLK1 HPSE2 HOXB13 ISL2 MROH2A CCNB1 FHOD3 TLX2 LIN28B SGO2 PAGE2B SSTR3 NCAPH RAD51AP1 CNR1 LIN28A XKR5 DLX1 CRHBP IGF2BP3 CD1A ZNF695 TICRR NTMT2 CUZD1 CCDC196 TEX15 POU3F2 CKAP2L TM4SF19 ZNF486 SLCO6A1

Column: Table_3.xlsx-Sheet1-name
Caption: degree scores of all nodes in this PPI network through the CytoHubba plugin ( **Table S3**)  Degree scores of all differential co-expressed genes  Click here for additional data file
Genes (241): CHML ALPL CENPH ATAD2 TRAF2 MAGEA3 MT-ND6 PCLAF HMMR HMGB2 HJURP SSX1 CYP1A1 DLGAP5 HSD17B2 GINS1 IQGAP3 H2AX CDKN2A AURKA CYP2E1 FGD1 TOP2A RACGAP1 OIP5 UBE2S DLC1 COMT TTK GTSE1 NAP1L5 TROAP ECT2 FANCE KIF2C RHOB CDKN2C PLK1 UBE2C ADRA1B CKS1B GADD45B CTAG2 DUSP9 RRM2 TPX2 KIF20A PRC1 MND1 ITPKA CENPW SLC38A2 MCM10 CEP55 POLA2 GABARAPL1 FABP5 E2F8 NCAPG AURKB CBX2 GPC3 FEN1 PHF19 PRR11 CCNB1 LIN28B LIG1 RNASEH2A USP21 TYMS PIMREG RAD54L NDC80 TERT TNFSF11 CDK1 CDKN2B CAMK2B PKMYT1 ORC1 CDC6 PKN3 POLD1 CENPM DSN1 KIF11 TRIP13 DENND4B DHODH MAP2K3 EHMT2 MAGEA6 DSCC1 NPFFR2 UHRF1 MT-ND4 NCAPH DTYMK UBE2T IL6ST SPC25 ALDH4A1 RAD51AP1 CENPA RAD51 MCM2 RFC4 TMOD1 MT-ND1 CENPF EXO1 MAGEC2 CD109 CENPU GPRIN1 MT-ATP6 RMI2 CDKN3 KAT2A SLC1A1 SACK1D PRIM1 CDC7 TCF19 CCNB2 NEB CCNA2 KPNA7 H2AZ1 SHCBP1 ASF1B CHTF18 CDCA7 FYN CDCA5 PINK1 MT-CYB E2F1 RECQL4 DTL KIF23 TONSL CDT1 MT-CO1 ZWINT FOXM1 TRAIP MT-ND2 NEIL3 DEPDC1B GMNN CDCA4 CDCA8 STMN1 TACC3 SKA3 FANCG CDC37L1 BUB1 SFN POLE2 KNTC1 NUF2 CDC20 CHAF1B CEP72 ZBTB16 CAD KIF4A SKA1 KIFC1 CKS2 CDC25C CKAP2L BUB1B PLCB1 PTTG1 GNAZ CLEC3B GINS2 KIF15 TUBA3C PBK OAT BIRC5 MT-ND4L SLC25A25 MYBL2 SOCS2 KPNA2 CKAP2 INCENP MAD2L1 COX7B2 MELK CDC45 DDX11 MCM4 FANCI MT-ATP8 KIF18B SGO1 SPC24 EZH2 SPAG5 ARHGAP11A ANLN ESPL1 CCNE1 MAGEC1 ASPM AK3 NCAPG2 LMNB2 NCAPD2 MT-ND3 MCM6 CDC25A MYC FOXO1 CEP131 MKI67 CYP1A2 DNMT1 PEG10 MCM5 TK1 MCM7 CHAF1A DEPDC1 CCNF GNA14 NUSAP1 MT-ND5 NEK2 MCM3 RHNO1 CDCA3 DUSP1 HS3ST3B1
